Paper: PMC10673532
Source: Rummagene, which extracts columns of genes from supplementary tables. Genes are given as human symbols even where the study used another organism, and not in the table's order.

Column: micromachines-14-02047.nxml--Sample_Label
Caption: which is expressed as the gas concentration in the recyclable container are listed in **Table 2**  The composition and concentration of experimental sample gasesG0G1G2G3G4G5G6G7G8G9G10G11G12
Genes (7): BAG6 MSH5 GPANK1 WHR1 C6orf47 CLIC1 PRB3
